Source: Rummagene, which extracts columns of genes from supplementary tables. Genes are given as human symbols even where the study used another organism, and not in the table's order.

Genes (1005): SRSF9, TOMM6, PRDX6, NDUFB1, RPL23, ANP32B, FKBP1A, SERINC1, RPS19BP1, IFNGR1, SEC61G, FKBP8, TSTD1, ATP6V0C, POLR3GL, CALM1, JUN, PSMB9, ZFAND5, DUT, MYBL1, FOSL2, RPL31, ANXA2, PGK1, PRDX2, ATRX, SSR3, PSMA5, PEBP1, NDUFA11, CRYBG1, ATP5MC2, MSN, ACTN4, ITM2A, RPL15, ATF7IP, COX5B, MRFAP1, SEPTIN6, VAMP8, RCAN3, UFC1, HINT1, RPLP2, ERP29, ACAP1, RBIS, CHURC1, GABARAP, ATP6V1G1, TMBIM6, IVNS1ABP, PSAP, DDT, RPL36, NDUFB7, FTL, DPP7, RPL8, PCBP1, RPS21, GNG5, HNRNPR, IGFBP7, GYPC, POLR2L, NDUFA3, LCP1, UBE2D2, NUCLEOLIN, SAP18, IFITM1, NSD3, MTDH, GOLGB1, SNRPB2, GSTP1, PBXIP1, BCL11B, NEDD8, YY1, YWHAB, ATP5ME, RPS12, LY6E, GZMM, MT-CO3, DYNC1H1, NME2, PPP1R12A, DUSP2, YTHDC1, SAMSN1, KRT10, FGFR1OP2, GPBP1, CFL1, SPCS3, C12orf75, ARPC2, NOL7, WIPF1, AKIRIN1, NCOR1, PRELID1, DDX21, CDC42SE1, PDCD5, TCP1, PRDX1, HLA-B, KMT2E, PARP8, DSTN, CD81, RWDD1, SF3B1, REL, ARL6IP1, CAPZB, RORA, SERP1, XRCC5, GABARAPL1, IL32, EEF1D, RPL18A, PRR13, BRK1, IFI27L2, CD48, SLC2A3, BBLN, RPL14, SSBP1, MT2A, RPS27L, SMCHD1, GNAS, ACTR2, SNRPF, RPL24, PPIA, ZNF331, PPP2R5C, JPT1, EIF3A, ATP5F1B, HNRNPD, MT-ND4, RPS28, IL7R, OXNAD1, ST13, YWHAQ, H3-3B, CCNL1, GCC2, NDUFS6, CD3G, REEP5, H1-10, B2M, RASA2, SLC3A2, BOD1L1, TUBA1A, ITGA4, STK4, CYRIB, ANXA5, EIF4A2, TCEA1, LUC7L3, CUTA, EML4, SF3B5, RPS26, CD2, PPP1R10, GMFG, IL2RG, PFDN5, N4BP2L2, ENSA, GNG2, SQSTM1, SKIL, CTSD, RAN, PSMB8, RPL32, MYH9, CYCS, EIF3H, CHCHD2, S100A4, FLNA, GTF3A, SRRM1, UQCRQ, SELENOK, NR4A2, CAST, LMAN2, AURKAIP1, CCNH, TRAF3IP3, YWHAE, RBM3, HNRNPK, LSM8, JMJD1C, RAB8B, SLC25A5, SMAP2, CEMIP2, RPS4X, RNF19A, PAPOLA, GIMAP4, FXYD5, RPL17, ANKRD11, DDX46, COX6A1, OST4, HNRNPF, NDUFB2, AAK1, ANXA11, CSTB, SCAND1, EIF3G, UXT, NDUFV2, LSM7, IER2, NDUFB9, IKZF1, MGP, NDUFA12, OSBPL8, HNRNPA0, ATP5MG, CST7, TGFBR2, SEC61B, SLC38A2, PET100, MT-CO1, RPS25, RPL5, SIVA1, MRPL51, FAU, HNRNPH1, SPCS1, PRPF38B, SNRPG, KLF6, RBMS1, STAT4, KTN1, MTCH1, RPS17, NME3, TBC1D10C, TRAM1, CREBRF, VPS37B, CD3D, SFPQ, MRPL41, MRPS21, UBE2D3, NDUFB11, TSPYL2, RBM25, ERH, CSNK1A1, HCST, LIME1, MECP2, CDC42SE2, CHD2, SLA, RTRAF, SF3B6, TNRC6B, LAMTOR4, NOP10, NSA2, S100A10, PSMA6, PTGER4, HNRNPUL1, MAP1LC3B, SLC25A3, DDX5, S100A11, TPT1, PSMA2, PPP1R2, PARK7, PDE4B, ABRACL, DAD1, SYNE2, ENY2, ICAM3, ARHGEF1, TBCA, HLA-E, SLFN5, SRSF3, H2AZ1, RAP1A, MPHOSPH8, RPL7A, DDX6, EZR, SPTAN1, ETS1, CD96, CALR, RBM4, EIF1, HSPB1, SSB, PIK3IP1, UBXN1, MOB1A, CCL5, TOP1, RPL6, CYTIP, SRSF11, COX8A, MT-ND2, SKAP1, IK, ARF6, TAF7, UTRN, CSDE1, SSR4, RPL23A, RPS8, SRGN, C9orf78, EIF1AX, RPS3, RPS7, UQCR11, COX6C, RPL28, CD47, ARPC3, RPS11, CRIP1, SEM1, ARGLU1, TIPARP, EIF4B, FOS, PSMB1, COX4I1, MT-CO2, NDUFB4, SRSF7, MYCBP2, SET, KRTCAP2, EVL, SP100, LAPTM5, DYNLL1, REX1BD, BCL2, BRD2, NUCKS1, APBB1IP, UQCRB, GABARAPL2, NAP1L1, RPL39, DCN, TUBA1B, AMD1, EIF2S2, ARID5B, RPS27, HSPH1, CD7, CCSER2, BPTF, SEC62, LDHA, UBE2V1, TRIM22, DNAJC8, HNRNPU, TAGLN2, SEPTIN9, TSC22D3, VAMP2, PDCD4, SARAF, TRAPPC1, PAIP2, PCNP, DRAP1, CLEC2B, CCDC85B, UBE2B, MBP, TRMT112, DNAJB1, WASF2, HLA-C, EEF2, ACTG1, HNRNPA2B1, HIGD2A, UGP2, CELF2, HP1BP3, EDF1, PABPC1, PPIB, HMGB1, LSP1, BUB3, PPP1CB, PRDX5, ISG20, CLEC2D, RBX1, PSMA7, TBCB, TUBB4B, RPL38, ATM, ORMDL1, TIMP1, ARPC5L, MTPN, SON, ATP5MK, HLA-DRB1, ATP6V1F, ZC3HAV1, HNRNPA3, IQGAP1, ARL6IP4, AKAP13, SRP9, RPL13A, PNRC1, CXCR4, WNK1, MORF4L1, PPIG, ISG15, CD3E, P4HB, NCOR2, EEF1G, EVI2A, SLC25A6, VPS29, TMSB4X, SUB1, SYTL3, GLIPR1, NOP53, PCM1, TPM3, C19orf53, SUMO1, OSTC, CFLAR, ARHGDIB, HSP90B1, LDHB, SERBP1, ANAPC16, RPS5, LGALS1, RPL41, MT-CYB, MZT2B, PAXX, CCND2, RPS13, EIF3D, NR3C1, PTGES3, CD99, VAPA, TPR, FAM177A1, RPL18, CALM3, CHMP4A, RPL10A, ATF4, ATP5F1E, MRPL20, RGCC, SRSF2, TGFB1, SNRPD2, SEC11A, RUNX3, MRPL33, BZW1, PREX1, EID1, KLRB1, TMSB10, MICOS10, ARID4B, ATP1A1, RPL34, NPM1, TPI1, PTP4A2, HERPUD1, CD8A, SNRPB, PRRC2C, CDC37, CTSC, UBE2L3, CNOT6L, SAMD3, SIGIRR, CDKN1B, CLK1, LTB, EMB, TC2N, SELENOT, TOMM5, HLA-F, FKBP5, RPL36AL, EIF1B, LAMTOR5, ATP5MF, ITM2B, ZFP36L1, RPLP1, AKAP9, MZT2A, NDUFB8, PA2G4, ACTR3, HSPD1, COX7B, ROMO1, IDS, IFI16, TMA7, ATP5F1D, RPL35, ARPC1B, EIF4G2, CD247, TMED10, RPS16, IFITM2, EIF3F, CD53, MRPL57, TXN, ID2, SOD1, HMGN2, GNAI2, RSRC2, TMEM123, RPL11, CIAO2B, PLP2, BTG1, DNAJA1, PIP4K2A, LMNA, RPS24, TMEM59, POMP, CMPK1, VPS28, DDX18, EIF5B, FOSB, SPCS2, YPEL3, FAM107B, RPL26, NACA, HLA-A, RPL22L1, RHOH, SUN2, COX17, RPL22, GUK1, ELOB, RPL29, CCL4L2, SLTM, UBL5, PRMT2, SNU13, RPLP0, NDUFA1, PDIA6, COPE, TGOLN2, CEBPB, RBM39, RAP1B, CD52, OSTF1, DDX24, RPL19, FYB1, SEPTIN7, RPL9, MT1X, OAZ1, VPS13C, RPS3A, TOMM20, CD74, BAX, RPL37A, ADGRE5, G3BP2, RNH1, ATP1B3, CCL4, MBNL1, CLIC1, MT-ATP6, WDR83OS, MIER1, NDUFS5, RPL7, ACTB, PNISR, CD164, BST2, RESF1, RPL12, MAZ, HSP90AB1, YWHAZ, EMP3, PCBP2, DBI, KLF13, PSMB6, SH3BGRL, LITAF, ELF1, ZFP36, PTGDS, RPL30, LBH, RPS27A, CNN2, HSPA1B, GPR183, MIF, SNRPN, GPR65, CLU, SMDT1, TUBA4A, RPS15A, RPL27, HNRNPDL, NDUFA2, CKLF, VDAC2, UBC, GAPDH, MICOS13, DNAJB6, SNRPD3, MCL1, DDIT4, LIMD2, NFE2L2, AKNA, TCF25, PNRC2, DAZAP2, ANKRD12, TAF1D, H3-3A, RBPJ, ATP5PF, SNX6, H2AZ2, ARF1, SYAP1, SCAF11, TERF2IP, RPSA, UBALD2, HSPA8, COPS9, DEK, VIM, TRIR, PSMA1, FKBP11, POLR1D, GZMH, CREM, ATP5F1C, GLS, TMEM50A, DHRS7, RPS19, RPS29, CLTA, CCDC107, SYF2, PNN, CD46, RPL35A, RNASEK, CALM2, GZMA, CD37, ATP5MJ, PTPRC, ARL6IP5, OCIAD2, TMEM243, CACYBP, HSP90AA1, ITGB1, KMT2A, TMCO1, RPS18, RPL3, JUND, WSB1, RGS10, MGST3, ARF4, CDV3, EPC1, RSL24D1, FNBP1, WTAP, CNBP, HSPE1, RPL27A, PTPN22, FIS1, ALOX5AP, MAGOH, ARLN, UBB, SEPTIN1, FAM133B, ZNF706, ITGB2, SLC38A1, RNF7, STK17A, JAK1, RNF213, JTB, CCT4, IQGAP2, SPOCK2, RPS6, CD63, PPP1R15A, GSTK1, STK17B, NDUFAB1, UQCRH, RPL36A, LEPROTL1, COX7A2L, IKZF3, NIBAN1, JUNB, SAT1, DOCK8, S100A6, BLOC1S1, GIMAP7, CAPZA1, MACF1, SELENOH, CIRBP, CCND3, EIF5A, HNRNPC, EIF3K, SH3GLB1, PRDM1, MT-ND5, UBE2S, TMBIM4, MT-ND3, CANX, UBXN4, ATP5MC3, MYL12B, PTMA, IRF1, TXNIP, ARPC5, C11orf58, PSME1, HSPA9, RBM8A, LCK, SF1, PDIA3, RNF125, TNFAIP3, MT-ND4L, SRI, BTG2, NDFIP1, TLE5, RABAC1, CDC42, GNB1, COX7C, RPL4, EEF1B2, COX7A2, NKG7, BCLAF1, HMGB2, RSL1D1, TOB1, PRP4K, DYNLRB1, ARL4C, RPS15, TOMM7, NFKBIA, POLR2K, RPS20, UQCR10, RHOA, ARPC4, COX6B1, BUD31, NKTR, TLE4, METRNL, CD69, SNX3, HMGN1, APOBEC3G, CST3, ZRANB2, MAF, EIF3E, CD55, MT-ND1, RBMX, SELENOW, COXFA4, FUS, SH3BGRL3, RPS4Y1, PAFAH1B1, TRA2B, ATP5PD, NAP1L4, MDFIC, NAA38, ARHGDIA, RACK1, PSME2, ARPP19, CXCR6, CBX3, SRP14, RPL21, RPL10, RAC1, RPL13, LRRFIP1, PAK2, COMMD6, MT1E, EIF4A1, ABHD17A, IL10RA, RAC2, GZMK, TMEM258, HNRNPM, CAP1, TAX1BP1, UBE2I, TPM4, RPS23, AHNAK, APRT, FYN, CORO1A, BTF3, GPSM3, MYL12A, UBA52, ISCU, HSPA1A, TAGAP, CIB1, CYBA, SSR2, GPX4, YPEL5, TNFRSF1B, DIAPH1, MYL6, NDUFC2, TNFAIP8, XBP1, GADD45B, EIF5, PPDPF, RPS14, ATP6V0E1, SRRM2, DUSP1, VDAC1, FTH1, SKP1, PSMD8, SUMO2, EEF1A1, PTMS, C12orf57, IDI1, ATP5IF1, TENT5C, JOSD1, DDX3X, EVI2B, RSRP1, INTS6, RPS2, HNRNPA1, TLN1, CD44, TAPBP, ZFP36L2, SRSF5, PHPT1, RPL37, RGS1, SOCS1, PLAAT4, NR4A1, FOXP1, ROCK1, BCAS2, TIMP3, YBX1, OPTN, CCNI, ENO1, DHX36, TMEM14B, SBDS, SDCBP, DDX17, HSPA5, PFN1, DYNLT1, NDUFA13, HNRNPH3, H4C3, PIK3R1, HCLS1, TSPO, ANXA1, COTL1, RPS9, RPS10, NDUFB10, SERF2
Column: 12916_2024_3791_MOESM2_ESM.xlsx-Lymphocyte-gene

Genes (1111): CHLSN, C12orf57, PRNP, S100A4, RPL13A, BATF, IRF1, DNAJB4, IFT25, GABARAP, ATP5MC3, TRIR, CRBN, EDF1, TAGLN2, SPCS1, SLC3A2, HNRNPA0, SERINC1, RALB, TOMM5, MBOAT7, YME1L1, MEIS2, POLE4, RPS6KA5, RPS20, RHEX, UQCRH, TIMP3, PNN, BCAS2, H2AZ1, HSP90B1, POMP, TNFAIP8, NDUFB9, SNRPG, LSM7, RPS28, ATP5ME, HERPUD1, FKBP8, ARF4, EIF4A2, PDCD4, NDUFB11, RPL29, TAMALIN, TSPYL2, LSM3, NFKBIZ, RPS6, SNRPN, DDAH2, CELF2, RPS9, PNRC1, HPGD, SOD1, ST13, RPS4X, RAN, VDAC1, FXYD1, H3-3B, C6orf62, CLK1, DUSP1, PRRC2C, ARPC1B, RNASEH2C, TPST2, TLN1, MORF4L2, SAP18, EIF1, EIF3J, ELF1, CAMTA1, BZW1, SDCBP, LSM8, APRT, MT-CO1, RTN4, CDV3, IRS2, RPLP1, TPSB2, SLTM, PFDN2, MYADM, KIT, DRAP1, SNX6, PTGDS, HAX1, BLOC1S6, CALM3, INTS6, RBIS, SRRM2, TRAPPC2B, CST3, MRPL33, MED10, EIF3M, COX7B, EIF3G, CD63, M6PR, SEC61B, CD44, SEM1, BTG1, CYBA, RPS23, SBDS, MT-ATP8, TPR, NACA, SYAP1, ARHGDIA, RNF7, PDIA3, CEBPB, RACK1, NFKB1, TAF7, ENY2, OSBPL8, TLE5, BTG2, CD82, PTP4A2, LUC7L3, BST2, PSMA2, RPS11, TIPARP, FAM177A1, COX4I1, HSPA5, CALB2, HBP1, SNU13, ARL6IP1, PSMA6, DLC1, CCL4, NDUFB1, HSPA1A, TENT5A, VAPA, PTMA, CALR, RPL14, ATP5MF, SLC25A6, PNRC2, PET100, GNPTAB, ATP5F1C, ZFP36, SEC61G, AP2M1, MCL1, HSD17B12, CTNNBL1, BTF3, SNRPE, ALKBH7, ID2, ICAM1, DCN, TBCA, PAPOLA, SPART, HDC, NEU1, PSMG2, PSMD8, LAMTOR5, CPEB4, ARLN, PSMB1, KLF10, SELENOH, UBB, YTHDC1, DYNLT1, TMSB4X, U2SURP, BBLN, TPSD1, CD84, TOMM7, ARL6IP5, CCDC85B, ARID4B, CDC42EP3, EEF1G, NME2, GSTO1, VAMP2, FIS1, RPL19, CTSB, KMT2E, N4BP2L2, SUMO2, STUB1, ATP5F1B, IL18R1, TXNIP, PER1, RPS5, LCP1, PHB1, ELOC, LGALS1, GSTP1, YBX1, ZEB2, DYNLRB1, GHITM, NDUFB7, LTC4S, RPS3, CDKN1A, POLR1D, MT-CO2, COPS9, GSTK1, LAMTOR4, ATP5PD, PCBP2, NPM1, EIF3E, PAIP2, SSR4, GPBP1, DUSP6, NDUFAB1, ARPC2, FUS, NDUFA11, PFN1, MT-ND1, P4HB, SIGLEC6, MT-CYB, IDI1, SNRPD2, MS4A2, SELENOT, CKS2, RPL27, ATP5PF, RGS2, RPL15, EIF4A3, CRIP1, MTPN, ARMCX3, PYURF, CALM1, DPYSL2, DDX21, SNRPF, SERTAD1, TOMM20, TAF1D, TPM3, DDX39B, SRGN, CCNL1, RPL37, RPS19, METRNL, BACE2, CSNK2B, HSPB1, GLUL, EIF4B, IFI27L2, CLTA, MICOS13, HSPE1, SKP1, DYNLL1, DDX24, RPL22L1, RSRP1, HSP90AA1, MICOS10, TCEAL4, NOP10, TSTD1, ISCU, ATP6V0C, ENO1, RNASET2, TMBIM4, TCF25, UBE2S, SUMO1, IER3, STAG2, PNISR, ZFP91, G3BP2, UFM1, ATP1B3, CSNK1D, ZNF331, RHOA, PCF11, AZIN1, MRPS18C, HMGB1, GADD45GIP1, SSR3, PAK2, POLR2L, ZRANB2, SON, SLC25A5, RPS8, RPL34, UQCR11, CD81, PLGRKT, DNAJC8, YBX3, MGP, RPS16, NDUFB8, NDUFA2, PEPD, COX7C, SRI, CIRBP, HNRNPDL, KDM6B, VPS28, JTB, CCL4L2, ATP5MK, UBE2I, GMFG, IFITM2, CD59, S100A10, UBE2B, DNAJB6, CCT3, DSTN, SLC1A5, IER2, ACSL4, ASAH1, FLOT1, CHURC1, NAMPT, CMPK1, PHPT1, POLR2K, GCSAML, IQGAP1, XRCC5, ARL2, ZFAND5, RAC2, WSB1, RHOH, HNRNPR, REX1BD, RANBP2, RPL31, FHL1, ATF3, TDRD3, AREG, MZT2B, DPP7, PPIB, AURKAIP1, GSTM3, BPTF, SEC62, BANF1, SGK1, MAPRE1, SIVA1, CTNNB1, HNRNPA2B1, DDX27, RPS26, ACTB, CAVIN2, TMEM258, HNRNPK, HPGDS, ADI1, SMIM26, CCNH, SELENOK, DHX36, RPL7A, ATP6V0D1, PSAP, SPINT2, TRAPPC5, UBL5, RPL36A, AKR1A1, RPL3, SET, BRI3, NDEL1, MAP1LC3B, ARHGEF6, ERP29, SQSTM1, SNRPB2, SEPTIN2, TRA2B, COX7A1, SRSF9, MOB1A, ATP5PO, MAOB, MIER1, HEXIM1, ITM2B, CUTA, EIF3K, NDUFB2, HMGN1, FCER1G, RPL23, MT-CO3, NAP1L1, DCTN3, MIF, RPL10, UXT, PTPRC, MAGOH, RPL8, ATP6V0E1, RAP1B, MYL12B, RPS2, ALOX5AP, SOCS1, LRPAP1, FXR1, ATOX1, SLC2A3, ATRAID, LPCAT2, SRSF5, PCNP, VWA5A, NUCLEOLIN, USP53, BLOC1S1, RPS13, CAP1, TMSB10, ANXA11, RAB27B, DDIT4, PSMA7, RPL28, LEPROTL1, LAPTM5, DBI, PKM, LRRFIP1, EIF4A1, RPS29, RPL24, ELOB, NPC2, RPL18A, TUBB, CWC15, CD69, CLTC, S100A11, ELL2, FOS, SMDT1, MYL6, SLC18A2, GOLGB1, EEF1A1, SEPTIN11, GAPDH, PSMB6, YWHAQ, CD46, HNRNPH1, PLAT, CDC37, HNRNPA1, RPS27, ZFP36L1, C11orf58, ARF6, KRTCAP2, NENF, SELENOW, CHORDC1, ATP5MJ, TALDO1, PSME1, TMED9, PPIL4, TMEM14B, AKAP13, CD37, FAU, HSBP1, NDUFA3, SRRM1, RTRAF, VEGFA, SF3B5, ANP32B, UQCRB, GNG5, EIF1AX, GTF2B, REL, RBM39, METTL5, OST4, UBA52, BTK, EIF1B, PTGES3, SAT1, RRBP1, TPSAB1, KRT10, RAB7A, PALM2AKAP2, TSPO, ATP5MC1, BNIP3L, UQCRQ, TBCB, BMP2K, TMEM219, SEPTIN7, LMO4, PHF20, CTSG, DUSP10, FDX1, NDUFB10, SCAF11, EIF3H, MRFAP1, TOMM6, COMMD6, TNIK, EEF1D, ANKRD12, HNRNPU, CPA3, MLPH, EEF2, EIF3F, ATP5IF1, NOP53, STK4, ARHGDIB, PCMT1, RPL27A, FTH1, SLC26A2, VAMP8, LEPROT, FKBP5, DAD1, PDCD6, NUCKS1, CANX, ITGB1, RPL21, SF3B6, PRP4K, HNRNPC, VMP1, CSTB, PRDX5, RPL36AL, TMEM14C, WDR83OS, HNRNPF, SPCS2, PABPC1, LSM2, BHLHE40, HDLBP, TMA7, ETFB, SERP1, RPS24, SERINC3, TRMT112, DDX5, B2M, NUFIP2, COXFA4, COX5B, RPL22, ERH, RPL5, TCP1, ECH1, SFPQ, CLU, XBP1, TSPAN4, PPDPF, CD9, HP1BP3, ANXA5, STAT3, IFI16, RASGEF1B, STX3, SLIRP, CALM2, NDUFB4, PPIA, SFT2D1, NDUFS6, EIF3D, LDHB, LIF, CPM, SERF2, SNX3, TUBA1B, PJA2, PCBP1, RHOBTB3, PTGS1, RWDD1, RPL7, NR4A3, FAM107B, RPS17, PFDN5, MGST3, RPL13, LDHA, PTGS2, ALDH1A1, CHMP4A, NDUFA6, USP16, PARK7, WTAP, CST7, HNRNPA3, NDUFA5, RHOG, PRR13, GNAS, FUNDC2, DDT, CD48, PMP22, IER5, SEC11A, ACTR3, APLP2, LAPTM4A, NME3, SELENOS, CYP51A1, DDX3Y, GNAI3, EIF5B, MBNL1, HMGB2, FERMT2, NOL7, TERF2IP, PPP1CC, ANP32E, RPS27L, ALG13, EMP3, EEF1B2, PDIA6, FOXP1, SRSF7, SYPL1, BEX4, DDIT3, CCT4, RAB21, VEGFB, JUN, RNF130, NDUFC1, UBE2V1, FOSL2, PLAUR, SH3BGRL, DHRS7, ALOX5, UBXN1, SUB1, NDUFAF3, DNAJC19, DDX3X, TNRC6B, LYST, CSRNP1, ATF4, NDUFV2, CHD9, ADCYAP1, CTTNBP2, ARHGAP18, RPL32, FXYD5, SRSF3, MPHOSPH8, NTM, RPL6, STMN1, EXOSC8, RPL30, COX17, RGS10, WDR45B, EPC1, MT2A, HSPD1, PCM1, COX6B1, YY1, ZNHIT1, NFE2L2, MTDH, ATP5F1E, SLC25A3, SH3BGRL3, EGR3, VPS13C, COX6C, TPT1, IFRD1, BUD31, HLA-E, TSC22D3, RNH1, JMJD6, RPS27A, MRPL51, CYSTM1, MRPL20, YWHAE, CCL2, DDX17, OSTC, SNRPD1, NR4A1, WAC, ARF1, RBM3, AHNAK, ATP5MC2, ITGB1BP1, LITAF, CD83, HSPA8, GPR65, TUBB4B, ACTG1, RAB32, SRP14, RPS14, NDUFS5, DNAJA1, MYL12A, RABAC1, CAPG, EIF2S3, H4C3, GATA2, RSRC2, SERPINB1, SPCS3, ATP6V1F, SNRPD3, DDX18, EFCAB14, FCER1A, CDC42, ROMO1, CD99, CMA1, RAB2A, NDUFA13, IDS, SLC44A1, RPS4Y1, CSDE1, ZFP36L2, SOD2, CD164, UBE2D3, HSPA1B, SRP9, CBX3, MRPS21, MAFG, NAA38, OSTF1, H3-3A, RPL23A, ATP5F1D, PPIG, KLF6, PABPC4, ANXA1, OCIAD1, CCDC88A, PRMT2, SYF2, RPS15A, CCNI, CIAO2B, LEO1, AKAP9, COX7A2, CAST, H2AZ2, KTN1, MT-ND5, SMIM3, IDH3G, RGS13, TSNAX, C18orf32, RBM8A, NUDC, EIF2S2, DNAJC3, FOSB, MSN, RPS25, UBXN4, GABARAPL2, REEP5, UQCR10, ITM2A, ACTN4, VIM, ATP6V0B, SKIL, CHMP3, AHR, RPL36, UFC1, CYCS, GNAI2, RPL39, CFL1, SERBP1, CREM, OAZ1, SSU72, HSPH1, PRPF6, CD53, NSA2, MRPL41, VPS37B, C19orf53, DCXR, RAC1, CHD2, RPL37A, BRD2, EIF4H, COPE, PIK3R1, CSNK1A1, STK17B, RER1, RHEB, ZNF706, HMGN3, HLA-B, LGALS3, RPL26, ATP5MG, NASP, FKBP1A, RPS10, TXN, RPL35, CKLF, IL33R, DEK, GSN, RPL10A, HNRNPM, CCT8, SF1, UBE2D2, MRPL52, RPL4, PLIN2, TMCO1, RPLP0, STMP1, S100A6, EIF4G2, NR4A2, RPS7, GADD45B, TYROBP, SRSF2, BIRC3, RPL41, TMEM59, EID1, RPL35A, LMNA, VPS29, CD55, MT-ND4L, NFKBIA, TIMP1, ATP6V1G1, PAFAH1B1, CAMLG, PNPLA8, ARGLU1, RAP1A, PPP3CA, CHMP2A, SARAF, COX20, ANKRD28, CLIC1, HSP90AB1, GNB1, PPP1CB, TSC22D1, CTSD, HINT1, MAPK6, MT-ND2, KDELR1, STXBP6, FAM133B, RTF2, PIH1D1, RBMX, SELENOM, RPL11, MRPL57, TANK, HLA-A, TRA2A, TMBIM6, ARPC3, SRSF11, YWHAZ, DYNC1I2, FTL, MRPL54, ATRX, ANXA4, EIF3L, ZNF207, MAPK1, RPS3A, JUND, NDUFB3, GPX4, EIF5A, RPSA, CMTM6, TNFAIP3, ANAPC16, RPLP2, RPS12, HNRNPH3, SSBP1, GUK1, WASF2, MT-ND3, CIB1, CHCHD2, RAB34, IGFBP7, ANAPC11, MT-ND4, PA2G4, NICOL1, COX8A, PRKAR1A, RPL12, UBC, PPP1R15A, TUT4, TSC22D2, CNST, SNRPB, BNIP2, IFITM3, ACTR2, EIF5, DUT, HIGD2A, RPS18, SAMSN1, TRAPPC1, NDUFA1, HIF1A, UBE2L3, TMEM50A, EGR1, RTF1, ZC3H15, RPL17, SH3GLB1, NFKBID, NEDD8, FILIP1L, MORF4L1, NDUFC2, ANXA7, POLR1F, MT-ATP6, ENSA, HLA-C, SDHD, COX7A2L, SPAG9, AMD1, ARL6IP4, SSR2, PRDX6, KIF5B, RSL24D1, RNASEK, VDAC2, TMEM35B, H2AJ, TPM4, TAOK3, HNRNPD, ARPC5, CNBP, ARID1B, JUNB, PPP1R10, PGK1, PEBP1, HMGN2, RSL1D1, HADHA, NDUFA12, TCEA1, RBX1, PPP1R15B, TPI1, BRK1, RPL9, NR3C1, SLC38A2, IL4R, RPS21, YWHAB, AP3S1, MAT2A, RPS19BP1, RPL38, MT1X, CAPZB, RBM4, PRDX1, DNAJB1, TUBA1A, HSPA9, PTMS, RGS1, RPL18, RPS15, SF3B1, NDUFB5, ABRACL, COX6A1
Column: 12916_2024_3791_MOESM2_ESM.xlsx-Mast_cell-gene

Genes (1818): RUNX1, ZEB2, SSR1, FCGR2B, DDX17, BACH1, ZFAND6, NACA, PRKDC, TFEC, P4HB, RPS21, HLA-B, RSL1D1, UBE2B, UBC, GRK2, LGALS3, GGNBP2, CYCS, MAPK1, TRIR, UBE2D3, RPL12, WNK1, ZNF106, PLIN2, COX7C, FLOT1, CTDNEP1, LTAP1, RAB7A, PER1, EIF3H, PPP3CA, LRPAP1, TMEM59, ATRAID, HSPA9, SH2B3, THEMIS2, PLXDC2, RAB2A, THRAP3, CXCL2, PRRC2C, B2M, IRF2BP2, TREM2, RSRP1, U2SURP, MT-CO2, DUSP23, CD84, HCLS1, IST1, HLA-DQA1, KLF10, CSNK2B, NONO, SNU13, NUCKS1, FGFR1OP2, RPL14, HIPK3, PTP4A2, STAT3, MRPL18, HLA-DPB1, MT2A, HNRNPDL, GLUL, PSMB4, MYL12B, NDUFA3, BIRC3, CHD9, DRAP1, TMBIM4, TLE5, CD9, SH3BGRL3, SNW1, RHOC, GLIPR2, SMCHD1, MACF1, DPP7, MYCBP2, ZC3H13, PPP1R12A, EIF5A, FAM204A, LYZ, BAG1, VAMP3, WASHC4, ATP5ME, STUB1, RPS16, SPCS3, FCGRT, LY86, COPS9, PNP, LSM4, AHNAK, GLUD1, COX17, SRSF11, FCGR3A, BPTF, SUGT1, ALKBH7, EIF4H, MRPL52, PDCD5, CST3, IPO7, RPS12, AP1B1, EIF4A3, SP100, EIF3G, CD55, ATG3, PPP1R2, IRAK3, RBMS1, RPL10, PNISR, PLAU, ENO1, ANKHD1, ARID5B, ACTR2, KLF4, SLTM, MAP2K2, NDUFB2, ZRANB2, LIPA, LST1, RAP1B, NLRP3, BGN, ACADVL, ABL2, CAPZB, RTF2, MAN2B1, C11orf58, RPS4Y1, GPBP1, SNRPD3, STOM, RPL22L1, RGS19, CCDC50, LPP, RPS25, MAP3K2, EIF1AX, RPN1, RPS15A, AKAP9, NSA2, GPR34, RPL27A, UQCRB, TRAPPC5, MEF2C, PNRC1, PRELID1, RPS9, TPM3, EIF3K, DNAJC3, MT-CO1, CLU, PPP1CA, SRGN, DCN, RPL21, RPL18, YTHDC1, RRBP1, SUMO2, RYBP, CDV3, MPEG1, CDC42EP3, MYADM, AKR1A1, CCL2, LAMTOR4, RPL13, MED13L, TOMM7, RAB1A, MTIF3, ATP5MC1, NUP214, SEC11A, ASAH1, MRPL51, TPM4, RPS20, ARF6, NOTCH2, CAMTA1, TXNIP, LDHB, NRP1, SERPING1, VPS4B, SRRM2, PDK4, REL, PIK3R1, SNX2, MGP, LGMN, GPATCH2L, ZYX, NDUFB10, MAFG, DDX5, CD14, ANXA7, CAPG, PLEC, NDUFA11, SYNCRIP, UBE2K, GNAI3, MNDA, ORMDL1, CTNNA1, CEBPD, IQGAP1, TMEM176A, AIMP1, HCK, MRPL33, TRIM22, SAP18, CLIC1, KRT10, BLOC1S6, PMP22, ETF1, SAMHD1, APLP2, GAPDH, PPP1R15A, RBM39, LYN, RANBP2, MAMDC2, SRGAP2C, EIF3J, EPS8, PIK3AP1, TNF, FOXN2, RGS10, MRPS21, ATP5MG, SERTAD1, RANBP1, SLC31A2, KIDINS220, EP300, ARIH1, TRIB1, SESN3, SNRPE, ST13, STIP1, HMGB1, TRA2B, CXCR4, SRSF10, CCL4L2, RHEB, ADGRE5, SNX9, TLR4, PSMA6, TMEM258, DDX18, FOXP1, PPP3R1, OSBPL8, STMP1, ATP6V1G1, CCDC47, CFD, HEXA, AIDA, ZNF644, EMP1, SMDT1, RB1, PLXND1, MRPL41, SCAND1, GHITM, TRMT112, SRP9, EMILIN2, NCF4, EIF3A, USP9X, FGL2, MPC2, PCBP2, YWHAH, FAM133B, ATP5F1C, CELF2, EEF2, SLC15A3, NBDY, ITPRIPL2, PDIA6, CNPY3, XRCC6, ADAM17, GTF2I, MS4A6A, NME2, TMSB4X, EMP3, ARLN, RPL29, CCL3L1, ARL6IP1, KLF7, NDUFA13, DNAJC15, KLF9, EZR, CREBL2, RAN, CASP1, PYCARD, AP2M1, PPP1R10, MRPL34, BAZ2B, VPS29, RPS3, TUBA1A, APBB1IP, DBNL, ARID1B, RNF130, FOS, TIMP2, ID2, TKT, HNRNPA3, SRSF5, COMMD6, SERBP1, ATP5F1E, C6orf62, PNRC2, NENF, SPTLC2, APH1A, ARPC5, MZT2B, SMAP2, LSM5, PRP4K, ANKRD12, SYAP1, BSG, UBE2L3, SPOP, SELENOK, NDUFS5, TLN1, HADHB, TMEM219, VIM, AHSA1, SNRPD1, KDM6B, RAPH1, CYTH4, ADAP2, TOMM5, ACTN4, USP53, IGFBP7, LMNA, RNF149, ARF1, RER1, CYBA, C1QC, CHORDC1, CGGBP1, VDAC2, RBPJ, ACAP2, MT-ND5, SFPQ, AKIRIN2, SEC31A, N4BP2L2, RPS8, YBX1, ARPP19, HMGB2, DYNLT1, IFNGR1, CNBP, MRFAP1, AZIN1, COX7A2L, SLC1A3, HNRNPH1, JAK1, MT-ND4L, SAMSN1, FNIP2, HSP90AA1, PCNP, BNIP2, TPT1, EEA1, ALDH2, LAMP2, CD63, IFI16, TGFBR2, WSB1, VOPP1, RGL1, BCL2A1, HSPH1, MS4A4A, TMEM230, HSD17B11, CREG1, AP2A2, RPL26, LIMS1, SMG1, TRIP12, CACYBP, ADA2, ZC3H15, H2AJ, YPEL5, PA2G4, RNF145, BRI3, GAS6, SCP2, MKNK2, BTF3L4, EVI2A, PSMB9, KIF1B, S100A11, NOP10, RPS7, FCGR2A, PNN, NFKBID, UBE2A, TMED9, TMBIM1, IFITM3, RNASE1, BTG2, RAB8A, TMT1A, HACD4, OCIAD1, CEBPB, HERPUD1, NICOL1, MAML2, VPS26A, WAS, COX8A, NDUFB3, FCER1G, RAB5C, PHC2, PSMC5, TMEM35B, ATP5PF, EIF3E, VEGFB, SLC25A6, ESD, MBP, RNF144B, HNMT, PSAP, UNC93B1, NCF1, MTDH, PHF20, HAVCR2, GPNMB, PTGDS, ATP6V0E1, NR4A3, MAP1LC3B, UFC1, NDUFB5, IL13RA1, GSN, NASP, SEC61G, RPS28, NCKAP1L, SLC9A9, DNAJC7, DHX36, GNAQ, RWDD1, HPGDS, LYVE1, PLEK, GSTK1, RNMT, JMJD1C, SESN1, STT3B, ITGB1, PTGES3, TAGLN2, TSC22D2, PSMD7, VAPA, POMP, EIF4E, DDX3X, CD59, CDC42, COXFA4, UCP2, RAB13, UBXN4, RPL10A, COX7A2, LCP1, HMGN2, ATF4, RPL6, TMEM176B, MAN1A1, GNB4, PSMB7, PRDX5, PREX1, PTBP3, MDH1, MT-ND3, SNRPD2, DDIT3, SUSD6, BEX4, NDUFA2, PAIP2, RPS3A, ATP5PD, ZFP36, COX16, CTSA, ANXA1, UBALD2, MT-ATP6, DHRS7, STK4, RPL37, BCAS2, PKN2, IL6ST, VCP, NDUFB7, RPS24, HLA-DRA, TMEM50A, LAIR1, FMNL1, RPS29, TLR2, CEP350, CPVL, HDLBP, PPP1R18, LDHA, GABARAPL2, SWAP70, TUBB, CREBRF, MCRIP1, IDI1, UQCRQ, ANAPC16, HSPA5, FRMD4B, NEDD8, SERPINF1, TBCA, WAC, CANX, NDUFA1, PRNP, HNRNPH3, OTULINL, GLS, TMEM256, ARL4A, PHB2, TYMP, TCEAL4, ARPC4, DBI, DPYSL2, SRSF6, YWHAE, RPL22, PSMB6, TCEA1, RPS26, TET2, AKR1B1, CITED2, NIBAN1, GRB2, ANXA5, CDC37, PLEKHO1, ENSA, PTMA, UBE2V1, DNAJB1, ETFB, REX1BD, CHD1, NDUFS8, RPS2, BOD1L1, RNF13, NOL7, HSP90B1, ARID4B, CCDC85B, MYH9, PAPOLA, CAST, DDX39B, PEBP1, GNAS, PPIA, UFM1, RPL3, IVNS1ABP, COX20, TGFBR1, SH3BGRL, HTRA1, COLGALT1, PLSCR1, ARL6IP5, BAZ1A, RAP2B, SRSF2, LSM3, LUC7L3, SKP1, SELENOP, CALM1, IFNGR2, PDCD6IP, DDX24, SH3GLB1, ACTB, SKIL, KDELR2, RPS17, SFT2D1, C5AR1, ATP1B3, LAPTM5, LRP1, NDUFV2, SLIRP, SAT2, SCAMP2, CAPRIN1, PECAM1, MT-CO3, RAB31, PSMD8, ANP32B, BZW1, CELF1, HIF1A, IFI30, MT-ND1, PTPRC, CSNK1D, STMN1, NCOA4, OGA, CHD2, PSMD4, MSR1, MBD2, LARP7, SOD1, PPT1, COLEC12, PPP4C, CHMP5, PEPD, SSR3, PHPT1, HSPA8, SYF2, SGMS1, ECH1, LAMP1, NDUFAF3, ZSWIM6, ALOX5AP, TMEM123, SGK1, MT1X, MGST3, MAPRE1, RACK1, TMCO1, MIS18BP1, ATP2B1, IQGAP2, HNRNPM, TNFRSF14, RASSF4, ADIRF, CHMP2B, LITAF, RPS27A, PELI1, GYPC, MGAT1, ATP5MJ, RPL35A, HSPA1A, GUK1, FKBP5, UQCR11, TAF7, HMOX1, RPL23A, MYDGF, CREM, CIB1, RPL41, ZNF267, EID1, ARHGAP30, TUBB4B, TBCB, MT-ND2, CCNL1, CLIC4, EDF1, JUND, PFDN5, NDUFA12, RTN3, IFI6, HNRNPU, CPQ, RBM25, ATF3, EIF3F, MAGOH, RPL35, PPP1R15B, CDC42SE1, CCL4, EIF3M, CD83, LMO4, EIF3I, POLR2E, PSME2, COX5A, RPL18A, CIRBP, ELOB, SERF2, CCT5, CRTAP, RAB11FIP1, SLCO2B1, MICOS10, DNAJB4, CHMP1B, CNDP2, KMT2E, HNRNPR, NUFIP2, DNAJA1, OAZ1, MS4A7, MIDN, CTSH, CD163, HNRNPD, XRN2, MDH2, C1QA, CKS2, GPRIN3, QKI, RTRAF, TANK, RPS27, CHCHD2, MORF4L1, CLTC, BLVRB, TOMM20, FUS, SLA, POLR2K, HLA-DQB1, BIRC2, H3-3B, SUMO3, CHD4, GIMAP4, POLR1D, RBBP4, EGR1, WTAP, EEF1A1, SF3B5, ARID1A, MEF2A, DOCK8, YWHAG, RBM3, TAPBP, PLEKHA2, TMEM167A, H2AZ2, COMT, PSMA1, CD44, PDCD6, TAF1D, EEF1G, PRPF38B, SLC8A1, RPL36A, HOOK3, VAMP2, USP15, ATP5F1D, CTSS, DYNLL1, ATP6AP2, SDCBP, XPO1, UBA52, ELF1, HLA-DMA, LAP3, PTTG1IP, METRNL, UBB, ZFP91, SEPTIN11, DYNLRB1, TGOLN2, APOE, HNRNPA2B1, KRTCAP2, VTI1B, OSTF1, G3BP1, RPL24, CXCL16, SPCS1, CD81, SHTN1, HBP1, TNFSF13B, HNRNPA0, HMGN3, PNPLA8, FOLR2, PHB1, SON, VDAC1, ROCK1, SNAP23, LAMTOR1, MYL6, SDHD, NFE2L2, GPR183, ZNF207, CHMP3, TMEM160, PTMS, ZNHIT1, MT-CYB, ZFYVE16, RSRC2, RIN3, SQSTM1, ADAM9, SERPINB9, DDX21, STK17B, TMED5, FOXN3, NAP1L1, SEPTIN7, HNRNPA1, ZFP36L2, APRT, PTBP1, TIMP1, ALOX5, GABARAP, CALU, ANP32A, MAFB, CTSB, RAD21, GNG10, GLO1, FYB1, HSPA1B, SUB1, CYFIP1, GTF2A2, RAD23A, SF3B1, SNX10, BCAT1, SEM1, IL1B, TNFRSF1A, GAA, C19orf53, LACTB, ATP6AP1, BASP1, PSMD9, MAFF, MTCH1, ATP5MF, PPIG, S100A4, NDUFS6, PDIA3, ARF3, RGS2, RPS23, SNX3, RPS19, EIF2S3, MYL12A, SERP1, ATP5MC2, TNFSF13, OGFRL1, SIRPA, CD4, RNASE6, CSDE1, HSBP1, A2M, CUTA, PABPN1, GRINA, DUSP6, PLEKHB2, PFN1, NCOR1, RALY, C3AR1, HNRNPC, CD93, PPDPF, CXCL3, HADHA, TNFAIP2, RNASEH2C, ARRDC3, PAFAH1B1, LPAR6, PLTP, RPS14, ACTR3, PARP14, PARVG, NFKB1, FCHO2, DUSP2, VAMP8, RNF181, GNB2, COX4I1, DDX3Y, CLTA, SPPL2A, HNRNPUL1, ARGLU1, TMEM14C, RAB8B, IL10RA, TXN, WDR45B, FNIP1, RAB11A, PRKAR1A, TNFRSF1B, ZFHX3, LAMTOR2, FN1, PSMB8, STX7, BANF1, GNAI2, SLC25A3, CAPZA2, HLA-DPA1, COTL1, ELL2, RPS19BP1, MAP3K8, PTGS2, GPS2, GPSM3, GTF3A, TNFAIP8, FLNA, SAT1, RNH1, APPL1, PDCD10, LSM8, ENY2, YPEL3, CMTM6, EPB41L3, FBLN1, TMOD3, PABPC4, CKLF, TBL1XR1, DEGS1, RPL4, TMSB10, ECHS1, GLIPR1, MACROH2A1, SELENOS, PGK1, CCDC107, KLF2, NUCLEOLIN, ARHGAP4, FERMT3, RAC1, BST2, CTSD, BRD4, XBP1, RCSD1, GDI2, NME3, HP1BP3, CAB39, CD47, PSMA3, CPEB4, SF3B2, TSC22D3, PKM, ABI1, ATP6V0D1, RPN2, KTN1, NCF2, SEPTIN2, PJA2, TGFB1, BLOC1S1, GOLIM4, AFF4, DICER1, JUN, RPL11, WLS, UGP2, BMP2K, S100A10, CD68, AMD1, PGLS, CIAO2B, NRIP1, UBE2D2, EFHD2, SCARB2, PBRM1, HLA-C, SUMO1, AHCYL1, NFIA, CFLAR, RPL7, SRRM1, NFKBIA, NPC2, RPL37A, PFDN2, EIF4A1, VSIR, TRIM44, H3-3A, ARPC2, CXCL8, FOXO3, SNRPB, SLC1A5, ARRB2, MLEC, RBM8A, NDUFS7, SBDS, TXNL1, IRF8, COPE, CLEC7A, COX5B, UQCR10, COX6C, MBNL1, TMED10, LMAN2, TIPARP, B4GALT1, PLAAT3, NFIC, NR3C1, FKBP1A, SERINC1, PDAP1, NOP53, IFITM2, CALM3, SLC25A5, TMA7, PLAUR, PHACTR1, CAPNS1, PRDX1, C12orf57, AAK1, CSF1R, RNF7, ADISSP, F13A1, TM9SF3, UBE2S, MICOS13, TECR, STAT6, C18orf32, RPL13A, PSMB1, PAK2, GOLGA4, SRSF3, XRCC5, CD37, EIF4B, ARF5, NR4A1, RBM47, RGS1, SRSF1, ATP5IF1, TCF4, RABAC1, RPS6, MSN, SERPINB6, IFI44, NFKBIZ, DAB2, POLR2A, HSPA6, ANXA11, BTG1, TRA2A, C1QB, TRPS1, ICAM1, EIF3D, TOP1, NUDT16, WDR1, METTL9, NINJ1, HSP90AB1, EWSR1, COX14, CCT3, MCL1, VSIG4, ATP5F1A, IFNAR1, RTN4, DDIT4, HM13, CBX3, SLC40A1, ERP29, MRPL20, GPX4, TSPAN4, DRAM2, CTNND1, ALCAM, LGALS9, TTC3, IGSF6, RNASET2, PCBP1, NPM1, AP2B1, ARL8B, SELENOH, GNA13, TMEM165, ACTG1, TSPO, SERINC3, ERCC1, PTPN18, GCA, RPL32, LPCAT2, CYBB, TAF10, DAD1, INTS6, RNASEK, ETS2, SSU72, SERPINB1, RBBP6, TACC1, EIF1B, ZFAND5, NRP2, HNRNPAB, ARHGAP5, KPNB1, HCST, MPHOSPH8, RPL8, RGCC, TPM1, NDUFB11, RPS13, NDUFAB1, SMIM26, TCF25, YWHAB, HNRNPK, NUCB1, RPSA, NDUFB4, BTF3, RNF213, COX6B1, RPS27L, BUD31, EMB, BRD2, SLC38A2, BAX, RAB14, HSPE1, ATOX1, PSMB3, PRMT2, PABPC1, JDP2, H4C3, LSM7, TNRC6B, JUNB, UBXN1, LRRFIP1, TIMM8B, ATP6V1B2, IDS, YY1, UXT, ERBIN, DDX46, RHOA, SELENOT, CCT4, LCP2, SAP30, PCMT1, SELENOM, MORF4L2, EIF5B, RBM17, FTH1, AKAP13, TUBA1B, ITGAM, MGAT4A, ZBTB7A, TALDO1, FAM50A, TAOK3, FAU, P4HA1, PRPF40A, GMFG, KDELR1, RAB10, SSB, SNRNP70, CORO1A, RBX1, ISCU, ZBTB16, MERTK, CCT8, HLA-DOA, POLD4, S100A6, TPR, SLC4A7, ATP5F1B, ATP1A1, PCMTD1, CIAO2A, SREK1IP1, UBL3, TWF2, RPL36AL, TAX1BP1, AURKAIP1, BCAP31, ANKRD11, DNAJC8, WAPL, CTSZ, CHURC1, TBXAS1, UBL5, PPIB, FEZ2, SET, MOB1A, DUT, MIER1, EEF1B2, CD74, REEP5, DAAM1, GNS, MAT2A, RHOG, OSTC, CCNI, TRAPPC1, DCK, TUBA1C, YWHAZ, ARL5A, IER3, SRGAP2B, CTSL, SYK, CYBRD1, HLA-DRB5, EIF4A2, KCTD12, RPL39, DSTN, PTPRE, WDR83OS, ATRX, DDX6, CLEC2B, SNCA, SNF8, RPL17, NAIP, CHMP2A, RALBP1, ELOC, ILF2, AP2S1, KHDRBS1, INSIG1, WIPF1, CD86, NDUFC1, GOLGB1, UBE2R2, LGALS1, SENP6, ABRACL, DST, KMT2A, MT-ATP8, SOCS3, LAPTM4A, ATP6V1E1, MYO5A, NAA38, CYTH1, RPLP1, ADRM1, TPI1, CHMP4A, LAMTOR5, NABP1, SELENOW, MRC1, CALR, NR4A2, TPP1, LEPROT, RPS11, SMS, PPP1CB, YBX3, SPINT2, RTF1, RPL27, KDM5A, TMBIM6, PRDX6, RPS5, VMP1, ATF6, FTL, CSTB, PEA15, MARCKS, HLA-DRB1, ATP5MC3, TNFAIP3, KPNA4, NAA20, OS9, RAP1A, VKORC1, RPL19, COPA, GTF2B, PLXNB2, ATP5PB, ZNF706, MRPS24, AIF1, RHOQ, SETX, HEXB, CAPZA1, PSME1, CTSC, FABP5, RILPL2, SUPT4H1, CYRIB, ERP44, DBNDD2, TGFBI, NDUFB1, MAF, FIS1, DAZAP2, SMARCA5, CALM2, CMTM3, YWHAQ, SRSF7, TNFSF12, NEU1, ATP6V0B, TUFM, DYNC1I2, CD151, CEP170, USF2, M6PR, RPL31, CAT, CALHM6, HLA-E, DNAJB6, PTPN12, MIF, RASGEF1B, CLK1, ANAPC11, PDGFB, RPS10, CDK2AP1, LTC4S, HLA-DMB, CLINT1, VPS13C, RPS4X, MARCHF1, FPR3, PARK7, DEK, NCOA3, TM9SF2, LASP1, H1-10, UQCRH, SEC14L1, GNB1, CORO1C, PSMA7, ACSL1, GADD45GIP1, HINT1, RPL28, SPRED1, FKBP8, CHCHD10, SPCS2, CD302, ITM2B, VASP, MCOLN1, EPB41L2, LYPLA1, COX6A1, IFRD1, ATP5MK, MAF1, ATP6V1F, MED13, TOMM6, RPL9, GSTP1, ARF4, SLC3A2, FOSB, TM6SF1, HELZ, BBLN, KIF5B, FAM120A, PSMG2, VPS28, RPS18, GNPDA1, RPLP2, TCP1, IK, RPS15, SARNP, CCL3, TRAM1, ITGB2, LHFPL2, RECQL, RBMX, SSR2, KLF6, CD46, IRS2, SNRPB2, BRK1, SRI, TYROBP, SYNGR2, ANXA2, UQCRC2, SNRPF, ARHGAP18, SPAG9, TXNDC17, SMARCA2, MFSD1, RPLP0, ITSN2, ILK, C1orf162, NUDC, ASH1L, PET100, EIF1, VPS35, TCF12, SSR4, CSGALNACT2, SARAF, SRSF9, BNIP3L, PICALM, EIF2S2, POLR2J, SNX6, CDKN1A, PCM1, PDXK, DUSP1, KMT2C, CCT6A, ERH, FXR1, POLR2L, ELMO1, SH3BP5, RPL15, WDR26, SNRPG, TMED2, DOK2, NDUFB9, EFR3A, DOCK2, PPP2CA, ROMO1, ARL2, ZFP36L1, PHIP, HMGN1, DSE, CFL1, FPR1, SPI1, SKAP2, MRPL57, DDT, COX7B, SEC62, RBIS, EFCAB14, MKNK1, RPL34, SRP14, IFI27L2, RDX, PHF3, FILIP1L, SEC61B, BCLAF1, SGK3, MXD4, SF3B6, ARL14EP, AP1S2, TLE4, PDCD4, CAP1, RPL5, USP8, CRIP1, CD164, ARHGDIA, RAB32, EEF1D, HLA-A, STAU1, PTEN, TGIF1, CD53, RESF1, GSTO1, SPATS2L, CORO1B, FNBP1, METAP2, NARS1, NIPBL, CARD16, PLD3, HSPD1, H2AZ1, CSRNP1, CMPK1, ARPC1B, FGD4, HSPB1, NAMPT, RPL7A, SSBP1, KIAA0930, RPL23, STAG2, NAGK, CD99, EIF3L, NDUFB8, GADD45B, JTB, SF1, YME1L1, ATM, EIF2A, PSMA2, ATP5PO, PPP1R14B, ADAR, MAZ, MAP2K3, EPC1, SH3KBP1, CTNNB1, ITPR2, SCAF11, ANXA4, RSL24D1, RAB21, MT-ND4, LILRB5, CLN8, ARHGDIB, AUP1, IDH3G, HIGD2A, TAOK1, FXYD5, IER2, RPL30, MTSS1, NDUFC2, PRR13, NMT1, OST4, CSNK1A1, BROX, IL18, DYNC1H1, NDFIP1, SOD2, BBX, GRN, EVI2B, COPB1, STAB1, EIF5, STX11, MARCHF7, STX4, ARPC3, RPS6KA3, WBP2, UBE2I, SIVA1, EIF4G2, DDAH2, IER5, LMAN1, TMEM14B, CALCOCO2, PSMA4, IGFBP5, RHOB, CPM, RPL36, PRKACB, GNG5, IGF1, CCDC88A, GCC2, SRGAP2, PCF11, WASF2, PRDX3, SELENOF, EPS15, AGFG1, LY96, ATP6V0C, GLRX, ARL6IP4, HNRNPF, GAS7, MTPN, LRRC25, RPL38, AHR, TIMP3, SDCCAG8
Column: 12916_2024_3791_MOESM2_ESM.xlsx-Myeloid-gene

Paper: PMC11662534 (part 1 of 4)
